Paper: PMC12798666
Source: Rummagene, which extracts columns of genes from supplementary tables. Genes are given as human symbols even where the study used another organism, and not in the table's order.

Column: TEMI_A_2608396_SM4266.pdf-0-Fragment
Genes (12): MAMLD1, F10, F11, F2, F3, F12, ATP5PF, F9, F7, F8, F5, ID1
